Paper: PMC8622657
Source: Rummagene, which extracts columns of genes from supplementary tables. Genes are given as human symbols even where the study used another organism, and not in the table's order.

Column: cells-10-03242.nxml--Growth_Factor
Caption: are intracellular proteins [36]. The known interactions of FGFs with FGFRs are listed in **Table 2**  Interaction of FGF with their receptorsFGF1FGF2FGF3FGF4FGF5FGF6FGF7FGF8aFGF8bFGF8cFGF8fFGF9FGF10FGF15FGF16FGF17bFGF18FGF19FGF20FGF21FGF22FGF23
Genes (16): FGF5, FGF20, FGF1, FGF4, FGF21, FGF19, FGF10, FGF23, FGF16, FGF2, FGF22, FGF6, FGF9, FGF18, FGF3, FGF7
